Gene lists read by software from the paper's tables and supplementary files (Rummagene). Names were converted to human gene symbols, whatever the organism studied; row order is not kept.

Genes (14): YWHAZ, ACTB, B2M, TFRC, RPLP0, TBP, PGK1, EIF4A2, HPRT1, HMBS, PPIA, GUSB, SDHA, CYC1
Column: biomolecules-14-00302.nxml-Table_4-Gene

Paper: PMC10968053
